Source: Rummagene, which extracts columns of genes from supplementary tables. Genes are given as human symbols even where the study used another organism, and not in the table's order.

Genes (237): AKT1, AKT2, AKT3, ANGPT1, ANGPT2, ANGPT4, APAF1, ARAF, AREG, ATM, ATR, BBC3, BCL2, BCL2L1, BID, BLNK, BRAF, BTK, CACNA1A, CACNA1C, CACNA1D, CACNA1E, CACNA1F, CACNA1H, CACNA1I, CACNA2D1, CACNA2D2, CACNA2D3, CACNA2D4, CACNB1, CACNB2, CACNB3, CACNB4, CACNG3, CACNG8, CASP3, CASP8, CASP9, CD14, CD19, CDC42, CDKN2A, CHEK1, CHEK2, CHUK, CSF1, CYCS, DAPP1, DAXX, DUSP1, DUSP10, DUSP16, DUSP2, DUSP3, DUSP4, DUSP5, DUSP6, DUSP7, DUSP8, DUSP9, ECSIT, EFNA1, EFNA3, EFNA4, EFNA5, EREG, FAS, FASLG, FGF1, FGF17, FGF18, FGF20, FGF22, FGF23, FGF5, FGF7, FGF9, FLT3LG, GADD45A, GADD45B, GADD45G, GNA12, GRB2, HGF, HRAS, HSPA1A, HSPA1B, HSPA1L, HSPA2, HSPA6, HSPA8, IGF1, IGFBP3, IKBKB, IKBKG, IL1B, IL1R1, IL1RAP, INPP5D, INPPL1, INS, IRAK1, IRAK4, KRAS, LAMTOR3, LYN, MAP2K1, MAP2K2, MAP2K3, MAP2K4, MAP2K5, MAP2K6, MAP2K7, MAP3K1, MAP3K11, MAP3K12, MAP3K13, MAP3K14, MAP3K4, MAP3K5, MAP3K6, MAP3K7, MAP3K8, MAP4K1, MAP4K3, MAP4K4, MAPK1, MAPK10, MAPK11, MAPK12, MAPK13, MAPK14, MAPK3, MAPK7, MAPK8, MAPK8IP1, MAPK8IP2, MAPK8IP3, MAPK9, MAPKAPK2, MAPKAPK3, MAPKAPK5, MDM4, MECOM, MKNK1, MKNK2, MRAS, MYD88, NF1, NFKBIA, NFKBIB, NFKBIE, NGF, NRAS, PAK1, PAK2, PDGFA, PDGFB, PDGFC, PDGFD, PGF, PIK3AP1, PIK3CA, PIK3CB, PIK3CD, PIK3R1, PIK3R2, PIK3R3, PLCG2, PPM1A, PPM1B, PPP3CA, PPP3CB, PPP3CC, PPP3R1, PPP5C, PRKACA, PRKACB, PRKACG, PRKCA, PRKCB, PRKCG, PTPN6, PTPN7, PTPRR, RAC1, RAC2, RAC3, RAF1, RAP1A, RAP1B, RAPGEF2, RASA1, RASA2, RASGRF1, RASGRF2, RASGRP1, RASGRP2, RASGRP3, RASGRP4, RPS6KA1, RPS6KA2, RPS6KA3, RPS6KA4, RPS6KA5, RPS6KA6, RRAS, RRAS2, SIAH1, SIVA1, SOS1, SOS2, SRF, SYK, TAB1, TAB2, TAOK1, TAOK2, TAOK3, TGFA, TGFB1, TGFB2, TGFB3, TGFBR1, TGFBR2, TNF, TNFRSF10B, TP53, TRADD, TRAF2, TRAF6, VAV1, VAV2, VAV3, VEGFA, VEGFB, VEGFC
Column: 12864_2021_8235_MOESM1_ESM.xlsx-S2_347_genes_in_1532_relationsh-Supplementary_Tabe_1_A_list_of_347_genes_on_3_pathways_at_KEGG
Caption: A total of 2**1**  Additional file 1

Genes (226): ADGRB1, AIFM2, AKT1, AKT2, AKT3, ARAF, ARRB1, ARRB2, ATF2, ATF4, BAX, BCL2, BCL2L1, BLNK, BRAF, BTK, CARD11, CASP3, CASP8, CASP9, CCNG1, CCNG2, CD19, CD22, CD72, CD79A, CD79B, CD82, CDC25B, CDKN1A, CHEK1, CHEK2, CHUK, CRK, CRKL, CSF1R, CYCS, DAPP1, DAXX, DDB2, DDIT3, EI24, ELK1, ELK4, EPHA2, ERBB2, ERBB3, ERBB4, FAS, FCGR2B, FGFR1, FGFR2, FGFR3, FGFR4, FLNA, FLNB, FLT1, FLT3, FLT4, FOS, GADD45A, GADD45B, GADD45G, GRB2, GSK3B, GTSE1, HRAS, HSPB1, IGF1, IGF1R, IGFBP3, IKBKB, IKBKG, IL1R1, IL1RAP, INSR, IRAK1, IRAK4, JMJD7-PLA2G4B, JUN, JUND, KIT, KRAS, LAMTOR3, LILRA1, LILRA2, LILRA4, LILRA5, LILRA6, LILRB1, LILRB2, LILRB3, LILRB4, LILRB5, MAP2K1, MAP2K2, MAP2K3, MAP2K4, MAP2K6, MAP2K7, MAP3K1, MAP3K11, MAP3K14, MAP3K2, MAP3K3, MAP3K4, MAP3K5, MAP3K7, MAP4K1, MAP4K2, MAPK1, MAPK10, MAPK11, MAPK12, MAPK13, MAPK14, MAPK3, MAPK7, MAPK8, MAPK8IP3, MAPK9, MAPKAPK2, MAPKAPK3, MAPKAPK5, MAPT, MAX, MDM2, MEF2C, MKNK1, MKNK2, MRAS, MYC, MYD88, NFATC1, NFATC2, NFATC3, NFKB1, NFKB2, NFKBIA, NFKBIB, NFKBIE, NGFR, NLK, NR4A1, NRAS, NTRK1, NTRK2, PAK1, PAK2, PDGFRA, PDGFRB, PERP, PIDD1, PIK3AP1, PIK3CA, PIK3CB, PIK3CD, PIK3R1, PIK3R2, PIK3R3, PLA2G4A, PLA2G4B, PLA2G4C, PLCG2, PMAIP1, PPM1D, PRKCB, PTEN, RAC1, RAC2, RAC3, RAF1, RAP1A, RAP1B, RASA2, RASGRF1, RASGRF2, RASGRP1, RASGRP2, RASGRP3, RASGRP4, RCHY1, RELA, RELB, RPRM, RPS6KA1, RPS6KA2, RPS6KA3, RPS6KA4, RPS6KA5, RPS6KA6, RRAS, RRAS2, RRM2, RRM2B, SERPINE1, SESN1, SESN2, SESN3, SFN, SHISA5, SIAH1, SIVA1, SOS1, SOS2, STEAP3, STK3, STK4, STMN1, SYK, TAB1, TGFBR1, TGFBR2, THBS1, TNFRSF10B, TNFRSF1A, TP53, TP53I3, TP73, TRAF2, TRAF6, TSC2, VAV1, VAV2, VAV3, ZMAT3
Column: 12864_2021_8235_MOESM1_ESM.xlsx-S2_347_genes_in_1532_relationsh-Unnamed_1
Caption: A total of 2**1**  Additional file 1

Genes (247): AKT1, AKT2, AKT3, ANGPT1, ANGPT2, APAF1, ARAF, AREG, ATM, ATR, BBC3, BCL2, BCL2L1, BDNF, BID, BLNK, BRAF, BTK, CACNA1A, CACNA1C, CACNA1D, CACNA1F, CACNA1G, CACNA1H, CACNA1I, CACNA2D1, CACNA2D2, CACNA2D3, CACNA2D4, CACNB1, CACNB2, CACNB3, CACNB4, CACNG2, CACNG3, CACNG8, CASP3, CASP8, CASP9, CD14, CD19, CDC42, CDKN2A, CHEK1, CHEK2, CHUK, CSF1, CYCS, DAPP1, DAXX, DUSP1, DUSP10, DUSP16, DUSP2, DUSP3, DUSP4, DUSP5, DUSP6, DUSP7, DUSP8, DUSP9, ECSIT, EFNA1, EFNA2, EFNA3, EFNA4, EFNA5, EGF, EREG, FAS, FASLG, FGF1, FGF10, FGF17, FGF18, FGF19, FGF2, FGF22, FGF23, FGF7, FGF9, FLT3LG, GADD45A, GADD45B, GADD45G, GNA12, GNG12, GRB2, HGF, HRAS, HSPA1A, HSPA1B, HSPA1L, HSPA2, HSPA6, HSPA8, IGF1, IGF2, IGFBP3, IKBKB, IKBKG, IL1A, IL1B, IL1R1, IL1RAP, INPP5D, INPPL1, IRAK1, IRAK4, KITLG, KRAS, LAMTOR3, LYN, MAP2K1, MAP2K2, MAP2K3, MAP2K4, MAP2K5, MAP2K6, MAP2K7, MAP3K1, MAP3K11, MAP3K12, MAP3K13, MAP3K14, MAP3K4, MAP3K5, MAP3K6, MAP3K7, MAP3K8, MAP4K1, MAP4K3, MAP4K4, MAPK1, MAPK10, MAPK11, MAPK12, MAPK13, MAPK14, MAPK3, MAPK7, MAPK8, MAPK8IP1, MAPK8IP2, MAPK8IP3, MAPK9, MAPKAPK2, MAPKAPK3, MAPKAPK5, MDM4, MECOM, MKNK1, MKNK2, MRAS, MYD88, NF1, NFKBIA, NFKBIB, NFKBIE, NGF, NRAS, NTF3, NTF4, PAK1, PAK2, PDGFA, PDGFB, PDGFC, PDGFD, PGF, PIK3AP1, PIK3CA, PIK3CB, PIK3CD, PIK3R1, PIK3R2, PIK3R3, PLCG2, PPM1A, PPM1B, PPP3CA, PPP3CB, PPP3CC, PPP3R1, PPP3R2, PPP5C, PRKACA, PRKACB, PRKCA, PRKCB, PRKCG, PTPN6, PTPN7, PTPRR, RAC1, RAC2, RAC3, RAF1, RAP1A, RAP1B, RAPGEF2, RASA1, RASA2, RASGRF1, RASGRF2, RASGRP1, RASGRP2, RASGRP3, RASGRP4, RPS6KA1, RPS6KA2, RPS6KA3, RPS6KA4, RPS6KA5, RPS6KA6, RRAS, RRAS2, SIAH1, SIVA1, SOS1, SOS2, SRF, SYK, TAB1, TAB2, TAOK1, TAOK2, TAOK3, TGFA, TGFB1, TGFB2, TGFB3, TGFBR1, TGFBR2, TNF, TNFRSF10B, TP53, TP53AIP1, TRADD, TRAF2, TRAF6, VAV1, VAV2, VAV3, VEGFA, VEGFB, VEGFC
Column: 12864_2021_8235_MOESM3_ESM.xlsx-hsa3pathways-Supplementary_Tabe_2_A_list_of_gene_pair_on_3_pathways_at_KEGG_in_Dataset_3
Caption: same gene sets from three KEGG pathways as we described earlier (i.e., hsa04010, hsa04115, hsa0466**2**)  Additional file 3

Genes (236): ADGRB1, AIFM2, AKT1, AKT2, AKT3, ARAF, ARRB1, ARRB2, ATF2, ATF4, BAX, BCL2, BCL2L1, BLNK, BRAF, BTK, CARD11, CASP3, CASP8, CASP9, CCNG1, CCNG2, CD19, CD22, CD72, CD79A, CD79B, CD82, CDC25B, CDKN1A, CHEK1, CHEK2, CHUK, CRK, CRKL, CSF1R, CYCS, DAPP1, DAXX, DDB2, DDIT3, EGFR, EI24, ELK1, ELK4, EPHA2, ERBB2, ERBB3, ERBB4, FAS, FCGR2B, FGFR1, FGFR2, FGFR3, FGFR4, FLNA, FLNB, FLNC, FLT1, FLT3, FLT4, FOS, GADD45A, GADD45B, GADD45G, GRB2, GSK3B, GTSE1, HRAS, HSPB1, IGF1, IGF1R, IGFBP3, IKBKB, IKBKG, IL1R1, IL1RAP, INSR, IRAK1, IRAK4, JMJD7-PLA2G4B, JUN, JUND, KDR, KIT, KRAS, LAMTOR3, LILRA1, LILRA2, LILRA4, LILRA5, LILRA6, LILRB1, LILRB2, LILRB3, LILRB4, LILRB5, MAP2K1, MAP2K2, MAP2K3, MAP2K4, MAP2K6, MAP2K7, MAP3K1, MAP3K11, MAP3K14, MAP3K2, MAP3K3, MAP3K4, MAP3K5, MAP3K7, MAP4K1, MAP4K2, MAPK1, MAPK10, MAPK11, MAPK12, MAPK13, MAPK14, MAPK3, MAPK7, MAPK8, MAPK8IP3, MAPK9, MAPKAPK2, MAPKAPK3, MAPKAPK5, MAPT, MAX, MDM2, MEF2C, MET, MKNK1, MKNK2, MRAS, MYC, MYD88, NFATC1, NFATC2, NFATC3, NFKB1, NFKB2, NFKBIA, NFKBIB, NFKBIE, NGFR, NLK, NR4A1, NRAS, NTRK1, NTRK2, PAK1, PAK2, PDGFRA, PDGFRB, PERP, PIDD1, PIK3AP1, PIK3CA, PIK3CB, PIK3CD, PIK3R1, PIK3R2, PIK3R3, PLA2G4A, PLA2G4B, PLA2G4C, PLA2G4D, PLA2G4E, PLA2G4F, PLCG2, PMAIP1, PPM1D, PRKCB, PTEN, RAC1, RAC2, RAC3, RAF1, RAP1A, RAP1B, RASA2, RASGRF1, RASGRF2, RASGRP1, RASGRP2, RASGRP3, RASGRP4, RCHY1, RELA, RELB, RPRM, RPS6KA1, RPS6KA2, RPS6KA3, RPS6KA4, RPS6KA5, RPS6KA6, RRAS, RRAS2, RRM2, RRM2B, SERPINB5, SERPINE1, SESN1, SESN2, SESN3, SFN, SHISA5, SIAH1, SIVA1, SOS1, SOS2, STEAP3, STK3, STK4, STMN1, SYK, TAB1, TEK, TGFBR1, TGFBR2, THBS1, TNFRSF10B, TNFRSF1A, TP53, TP53AIP1, TP53I3, TP73, TRAF2, TRAF6, TSC2, VAV1, VAV2, VAV3, ZMAT3
Column: 12864_2021_8235_MOESM3_ESM.xlsx-hsa3pathways-Unnamed_1
Caption: same gene sets from three KEGG pathways as we described earlier (i.e., hsa04010, hsa04115, hsa0466**2**)  Additional file 3

Paper: PMC8740455
